Paper: PMC11266436
Source: Rummagene, which extracts columns of genes from supplementary tables. Genes are given as human symbols even where the study used another organism, and not in the table's order.

Column: 41598_2024_Article_67197.nxml-Table_4-Dim; 41598_2024_Article_67197.nxml-Table_5-Dim; 41598_2024_Article_67197.nxml-Table_6-Dim
Genes (8): ATP5PF, F10, F11, F12, F2, F5, F7, F9
